Paper: PMC5101397
Source: Rummagene, which extracts columns of genes from supplementary tables. Genes are given as human symbols even where the study used another organism, and not in the table's order.

Column: OMCL2016-6738701.nxml--Gene
Caption: the 2−ddCt method. Oligonucleotide sequences of NADPH oxidases and antioxidants enzymes are listed in **Table 1**  Primers sequence using in RT PCRCatalaseGPX1GPX2GPX3SOD1SOD2SOD3NOX2NOX4DUOX1GUS
Genes (9): CYBB, DUOX1, GPX1, GPX2, GPX3, NOX4, SOD1, SOD2, SOD3
